Paper: PMC12106622
Gene lists read by software from the paper's tables and supplementary files (Rummagene). Names were converted to human gene symbols, whatever the organism studied; row order is not kept.

Column: 41467_2025_60129_MOESM1_ESM.pdf-2-Gene
Genes (7): GATA6, HMGA2, KRT17, KRT5, KRT81, LCMT1, PPP2R5A
